Paper: PMC5617883
Gene lists read by software from the paper's tables and supplementary files (Rummagene). Names were converted to human gene symbols, whatever the organism studied; row order is not kept.

Column: 415_2017_Article_8547.nxml--Population
Caption: approach to examine the fat content of dystrophic muscle in humans was published in **2**  Cross-sectional cohort studiesOPMDDMDLOPDBMDLGMD2I
Genes (5): DMD, FKRP, PABPN1, PMP22, SMN1
